Source: Rummagene, which extracts columns of genes from supplementary tables. Genes are given as human symbols even where the study used another organism, and not in the table's order.

Genes (138): ALKBH8, ALYREF, APLF, BCAS2, CELF5, CIRBP, CNBP, CPEB4, CSDE1, DAZAP1, DDX41, DDX46, DEK, DHX8, EFTUD2, EIF3G, EIF4B, EIF4H, ELAVL1, FAM50B, FUBP1, HNRNPA1L2, HNRNPA2B1, HNRNPAB, HNRNPC, HNRNPD, HNRNPDL, HNRNPH3, HNRNPK, HNRNPL, HNRNPR, HNRNPU, HNRNPUL1, IGF2BP2, ISY1, KHDRBS1, LARP4, LIN28B, LSM2, LSM4, LSM7, LUC7L, MTREX, NAA38, NELFE, NONO, NOP9, NRIP2, NUCLEOLIN, NUP42, PABPC1, PABPC3, PABPN1, PAN3, PARP12, PCBP1, PNPT1, PPIE, PPIH, PPIL1, PQBP1, PRPF31, PRPF38B, PRPF4, PRPF6, PRPF8, PRR3, PSPC1, PTBP1, PTBP2, PUM2, RACK1, RAVER1, RAVER2, RBM12B, RBM17, RBM26, RBM6, RBMS2, RBMX2, RC3H1, RC3H2, REXO5, RNPC3, RNPS1, RPS24, RUVBL1, SAMD4A, SART3, SF3A1, SF3A3, SF3B5, SFSWAP, SLIRP, SNRNP200, SNRNP25, SNRNP27, SNRNP40, SNRNP70, SNRPA, SNRPB, SNRPC, SNRPD2, SNRPD3, SNRPE, SNRPF, SNRPG, SNU13, SRPK1, SRRM1, SRRM2, SRSF1, SRSF4, SRSF9, SSB, SUPT6H, SYNCRIP, TCERG1, TDRKH, TIAL1, TUT7, U2AF1, U2AF1L4, U2AF2, U2SURP, UNKL, UPF3B, USP9X, YBX1, YBX3, YTHDC2, YTHDF2, YTHDF3, ZC3H10, ZCCHC14, ZRANB1, ZRANB2, ZRANB3
Column: NIHMS1857929-supplement-7.xlsx-Sheet1-Unnamed_7
Caption: differentially expressed in SF3B1+/K666N cells, but not WT cells, upon STAT3 inhibition (Figure 4K; **Table S6**)

Genes (138): ALKBH8, ALYREF, APLF, BCAS2, CELF5, CIRBP, CNBP, CPEB4, CSDE1, DAZAP1, DDX41, DDX46, DEK, DHX8, EFTUD2, EIF3G, EIF4B, EIF4H, ELAVL1, FAM50B, FUBP1, HNRNPA1L2, HNRNPA2B1, HNRNPAB, HNRNPC, HNRNPD, HNRNPDL, HNRNPH3, HNRNPK, HNRNPL, HNRNPR, HNRNPU, HNRNPUL1, IGF2BP2, ISY1, KHDRBS1, LARP4, LIN28B, LSM2, LSM4, LSM7, LUC7L, MTREX, NAA38, NELFE, NONO, NOP9, NRIP2, NUCLEOLIN, NUP42, PABPC1, PABPC3, PABPN1, PAN3, PARP12, PCBP1, PNPT1, PPIE, PPIH, PPIL1, PQBP1, PRPF31, PRPF38B, PRPF4, PRPF6, PRPF8, PRR3, PSPC1, PTBP1, PTBP2, PUM2, RACK1, RAVER1, RAVER2, RBM12B, RBM17, RBM26, RBM6, RBMS2, RBMX2, RC3H1, RC3H2, RNPC3, RNPS1, RPS24, RUVBL1, SAMD4A, SART3, SF3A1, SF3A3, SF3B5, SFSWAP, SLIRP, SNRNP200, SNRNP25, SNRNP27, SNRNP40, SNRNP70, SNRPA, SNRPB, SNRPC, SNRPD2, SNRPD3, SNRPE, SNRPF, SNRPG, SNU13, SRPK1, SRRM1, SRRM2, SRSF1, SRSF4, SRSF9, SSB, SUPT6H, SYNCRIP, TAF15, TCERG1, TDRKH, TIAL1, TUT7, U2AF1, U2AF1L4, U2AF2, U2SURP, UNKL, UPF3B, USP9X, YBX1, YBX3, YTHDC2, YTHDF2, YTHDF3, ZC3H10, ZCCHC14, ZRANB1, ZRANB2, ZRANB3
Column: NIHMS1857929-supplement-7.xlsx-Sheet1-Unnamed_9
Caption: differentially expressed in SF3B1+/K666N cells, but not WT cells, upon STAT3 inhibition (Figure 4K; **Table S6**)

Paper: PMC9994853 (part 3 of 3)
